Paper: PMC4894502
Gene lists read by software from the paper's tables and supplementary files (Rummagene). Names were converted to human gene symbols, whatever the organism studied; row order is not kept.

Column: v1.xml-Table_2-Gene
Genes (14): ACADM COX6C CPT1B CREB1 HADH IDH3B MEF2C NDUFA5 NQO1 PPARA PPARD PPARG SIRT1 SOD2
